Source: Rummagene, which extracts columns of genes from supplementary tables. Genes are given as human symbols even where the study used another organism, and not in the table's order.

Genes (700): FCN1, GBP1, PRF1, IDO1, LAG3, CD3G, HLA-DQB1, LAPTM5, BCHE, THEMIS, BTN3A3, ADAM28, DOK2, FBXO6, APBB1IP, SRGN, SAMHD1, CALHM6, RASGRP1, MPEG1, SELPLG, DPT, TNFRSF13C, NUAK2, HLA-DQA2, KCNA3, LAIR1, CD72, SNAI3, LILRB2, LRRC61, LILRB4, GNLY, VSIG4, HAPLN3, LTA, ELMO1, APOL1, RAB37, HLA-DQA1, TBC1D10C, MAN1A1, TFEC, JAML, SCIMP, GADD45G, CBFA2T3, CLEC4A, GATA3, IRF1, SEMA4A, PDCD1, P2RY8, GIMAP1, TMEM273, VSIR, DOK3, TUBA4A, PLA2G2D, IPCEF1, RARRES1, TCL1A, SIGLEC8, TNFRSF13B, CCDC69, DNAJC5B, IGSF6, DUSP2, XCL1, HLA-F, JAKMIP1, RAB20, C19orf38, WARS1, SLCO2B1, SIRPB2, CD38, PRAM1, CD1C, BST2, IL15RA, MS4A1, CMPK2, HSD11B1, CCL22, XCL2, DOCK8, JCHAIN, SIRPG, PDCD1LG2, GNA15, TLR7, LRRC25, CD14, CD40LG, TNFAIP2, ISG15, CEACAM21, BTN3A1, PRDM1, TAP2, CETP, CD6, EMB, CASP1, IRAG2, C3AR1, PLA1A, WAS, TNFAIP3, OTULINL, TMSB4X, BATF, CMKLR1, CORO1A, ICOS, CCL4, LAT2, FGD3, TRIM22, GZMB, JSRP1, PSD4, LAX1, CLEC10A, GPR183, IL34, GPR84, ZBED2, TLR2, STX11, CCL3L3, AGAP2, PILRA, CD3E, EOMES, GIMAP4, BTG2, IFI35, CD53, TYROBP, PTGER2, KRT14, KLHDC7B, CCR1, PCED1B, SEPTIN1, TNFRSF9, CFP, GBP4, CCR5, CXCR4, RASSF5, SIRPB1, MMP9, SPINT2, RASAL3, HAVCR2, TLR8, NLRC5, PIK3IP1, LGALS2, SIGLEC10, SERPINB9, IFIT3, CRIP1, CAMK1D, RFTN1, HLA-B, APOBEC3G, TIPE2, IGLL5, CXCL11, FAM107B, CXCL10, LOC102724971, HLA-G, TMEM150B, AIF1, CD209, CYTL1, PTK2B, IFNG, C3, OAS2, GIMAP6, RIPK3, SLC7A7, COXFA4L3, CD27, SLC2A5, CYTIP, SIGLEC1, IL4I1, LCP2, GPR171, CSF1R, HK3, PIM1, STAT4, TOX2, ASCL2, MYO7A, LPAR5, DPEP2, GNGT2, PTGDS, GPR65, TNFSF13B, PLCB2, VPREB3, TNFRSF18, NCF4, ADAMDEC1, PIK3CG, LTB, BIN2, PLEK, TNFSF8, FLI1, FASLG, CD37, CHI3L2, GPR174, CD79B, LYZ, LMO2, MSR1, EVL, FCRL6, AKAP5, MFAP4, IFI27, EVI2B, PECAM1, PIK3R5, IL2RA, ETV7, ANO9, GLIPR2, LAMP3, HSH2D, FGD2, FOXP3, FYB1, CD7, DERL3, CYTH4, TMEM37, CD48, CCL18, HAMP, CCR7, CD74, CCL3, TESPA1, TENT5C, TIGIT, MYO1G, IL33, GIMAP5, SAMD9L, CLEC12A, PTPN6, CD19, ITGAX, INPP5D, MNDA, WDFY4, PARP14, TAGAP, HCLS1, TNFSF10, SLAMF8, PTPN7, IL18, ISG20, TYMP, CD4, ADGRE1, CCRL2, LCP1, VAMP8, IFITM1, CD84, CD28, ZAP70, STK17B, PLEKHO1, PLCG2, TIMD4, JAK3, SLFN12L, REC8, SAMSN1, CST7, BHLHA15, ST8SIA4, SIT1, DNASE1L3, STAP1, PIK3AP1, TRAT1, CCL8, CD180, LY9, MS4A7, PARP12, DENND1C, IKZF3, ACSL5, DAPP1, IFI44L, STAC3, BCL11B, C1S, CSF1, CCL2, APOL6, IL2RG, LBH, SH2D3C, ITGB2, GZMM, LILRB3, ARHGAP45, FCER1G, LST1, ALOX5, CLIC3, CD22, IL32, AKNA, HLA-DOB, MATK, HCK, ZC3H12D, HLA-DPA1, SEMA4D, OLR1, PSMB10, MRC1, SELP, RHOH, ADAP2, ITK, SKAP1, UBASH3A, TLR4, OSCAR, P2RY13, AIM2, CTSW, TNFRSF4, CCDC88B, PLA2G7, CHIT1, CCL4L1, C1QB, PSTPIP2, SLC15A3, GCH1, GAPT, HCST, MEI1, HLA-E, ZNF831, BTK, FPR1, P2RX5, CAPG, NCF2, PIK3R6, C1QA, CCND2, GGTA1, ARHGAP4, SLFN11, SECTM1, VCAM1, PTAFR, FGR, FMNL1, CP, ACKR1, TSTD1, ATP2A3, CSF2RB, LCK, NKG7, SLC38A5, XAF1, PSTPIP1, TREM2, PSME2, VOPP1, CD300LF, FERMT3, GZMH, SOWAHD, SPN, MYO1F, CD300C, CIMAP1B, ZBTB32, CD86, SQOR, SLC9A9, CD69, CD52, CD1D, ADAM8, GBP5, VAMP5, PTPN22, THEMIS2, DPYD, ICAM3, CD300A, HLA-DQB2, POU2AF1, DEF6, SIGLEC14, VNN2, ADGRG5, CRTAM, EAF2, SLC40A1, TRPM2, CD2, PLAC8, PIM2, CCR4, IL10RA, TMC8, CSF2RA, BASP1, GPR68, KIR2DL4, IL12RB1, HLA-DOA, TRANK1, CXCR3, S1PR4, GBP2, MMP12, SEL1L3, C1R, CARD11, TMEM176B, UNC13D, TLR10, SLAMF7, KLRD1, HVCN1, BLK, RAC2, GFI1, LSP1, SPOCK2, CXCL16, GAB3, MILR1, CLU, MS4A4A, TMEM156, TASL, OASL, LY75, IL18BP, NCKAP1L, MMP25, DOCK2, LILRB1, SLC38A1, C11orf21, CD40, PLD4, BATF2, PRKCB, ACAP1, DENND2D, ZBP1, APOBEC3H, XCR1, FGL2, PTPRC, TMEM119, APOL4, GBP3, ANKRD22, ARHGDIB, HLA-DRB1, UBE2L6, CXCR6, ACY3, CYRIA, KCNJ10, C2, CTLA4, ARL11, EPSTI1, NCOR2, TRAF3IP3, FCHO1, SLAMF6, UCP2, SLA2, BANK1, MS4A6A, PTGER4, IL21R, AOAH, TIFAB, GIMAP8, CHI3L1, CD5L, STAT1, GIMAP7, MAFB, IL2RB, CCL5, GIMAP2, GMFG, LILRA5, CCL21, SUSD3, MX1, NUGGC, CIITA, HTRA4, SH2D1A, CD274, LY86, APOC1, PRKCQ, CEBPA, B2M, SNX20, ZNF683, CD8B, FCGR1A, APOBEC3D, MFNG, PARVG, HLA-A, CTSS, BICDL1, FCRL5, KLHL6, C1orf162, CARMIL2, HLA-DRA, HLA-DRB5, FUT7, GZMA, SP140, ALOX5AP, CSF3R, SYTL3, CYBB, SPI1, SIGLEC9, FCRL1, TNFRSF1B, CXCL9, RCSD1, SYTL1, FCGR3A, ABI3, IL7R, CLEC4E, CD5, SMCO4, ABCG1, HLA-C, DHRS3, TOX, NLRC3, SEPTIN6, PSMB8, KLRB1, FCMR, P2RX1, CXCL12, GZMK, CD244, APOL3, UBD, PAX5, EVI2A, IRF5, TCF7, CD8A, CLEC7A, PSMB9, SELL, TBX21, ARHGAP25, FCRL3, OAS1, HMOX1, HLA-DMB, EBI3, PLAAT4, FBP1, LIMD2, BIRC3, RNASE2, EFEMP1, CD247, IRF8, LILRA4, CXCL13, PNOC, TMEM176A, RSAD2, HFE, TGM2, BLNK, RASGRP2, ANXA2R, ARHGAP30, SASH3, FPR3, SPIB, MZB1, SIGLEC7, MAP4K1, TNF, ARHGAP15, GPR132, FCER2, P2RY6, C16orf54, TNFRSF17, CHST15, NCF1, FOLR2, P2RY10, SLA, HLA-DPB1, C7, ERAP2, LGALS9, CD79A, ALDH2, CR2, ITM2A, PYHIN1, CCDC88C, POU2F2, NFAM1, MARCO, TNFAIP8, RNASET2, SH2D2A, GP1BA, ITGAL, ICAM2, CCL19, RARRES2, FDCSP, NCR3, CCR2, IGL, CLIC2, RNASE6, CD70, CD96, ITGAM, ARHGAP9, CD3D, PRR33, VAV1, OR2I1, RBP5, APOBR, PARP15, CFD, SERPING1, TAP1, SERPINA1, GALM, SYK, SLAMF1, C1QC, RASSF4, UBA7, GPR18, ITGB7, BTLA, NOD2, IKZF1, SOCS1, CD163, ADA2, HLA-DMA, LYN, PPP1R16B
Column: aging-15-204636-s003.xlsx-Sheet1-Supplementary_Table_2_Differentially_expressed_genes_between_Cluster_A_and_B_in_the_TCGA-SKCM_dataset
Caption: the criteria of absolute logFC (fold change) ≥ 1 and adjusted p-value < 0.05 (**Supplementary Table 2**)

Paper: PMC10120887
